Source: Rummagene, which extracts columns of genes from supplementary tables. Genes are given as human symbols even where the study used another organism, and not in the table's order.

Genes (136): SIAH1, POLR3A, CSNK1D, GEMIN6, ADAT2, APBA2, GOLT1B, LMAN2, ZNF207, MTDH, MTURN, CORO1C, NET1, WDR4, SOBP, XPO7, KAT14, AIF1L, IQSEC2, ZDHHC3, HMGB3, ZFYVE16, CDCA3, MAU2, QSOX2, INF2, SLC6A8, RORA, WDR77, HOXB4, FAM107B, AASDHPPT, GRPEL1, PRR11, KPNB1, AGPAT4, METRN, FAHD1, CDK12, RBM27, GRK6, SSR1, CADM1, LRFN1, KIAA0040, RTF1, UBAP2L, NSRP1, TADA2A, HIF1AN, CCDC127, ALDH7A1, PRRC2C, NCAM1, MLLT6, UBE2D2, DUSP28, DNAJC25-GNG10, SMC1A, IREB2, TRIM56, PIP4K2A, UGGT1, C15orf40, MMAB, LUZP1, HNRNPDL, G3BP1, ARF6, TUBGCP3, STK24, ZMAT2, TCF25, CHCHD7, LARP7, UNC5B, ZNF527, GFI1, F11R, EYA4, CAND1, AGL, CBX6, TMEM18, AHNAK, ATF7IP, TRMT61A, ACSL3, NUCKS1, DPP8, RTN4, TAOK1, DNAJC5, PRPF40A, RABL6, TRIOBP, GAD1, YIPF4, KPNA4, TLX1, KPNA6, PPP2R2D, ADNP, GPCPD1, STK38L, RIOX2, SP1, GABPB1, WASF2, CDC27, NKX2-4, RHOU, DENR, TRUB2, KBTBD7, POU2F1, SIN3B, GOSR2, AP1S2, UBTF, PPP3CB, DHX8, PPM1A, MKI67, RUFY3, RIMKLA, AK2, SSBP2, MARK3, CALU, CLN6, GFPT1, SLC1A4, LZIC, GXYLT1, DIDO1
Column: mmc4.xlsx-supplementary_table_2_pairs-hgnc
Caption: the representative PAS in each gene upon rescue by WT TDP-43 or each variant (**Table S4**)  Table S4. PAS in each gene upon rescue by WT TDP-43 or each variant, related to Figure 7A

Paper: PMC8445024
